Paper: PMC10331623
Gene lists read by software from the paper's tables and supplementary files (Rummagene). Names were converted to human gene symbols, whatever the organism studied; row order is not kept.

Column: main.pdf-1-Unnamed_0
Genes (13): FTL, TALDO1, GCLC, RDH10, CYP4F3, TKT, ABCC3, ADH7, TNNT3, AKR1B10, ALDH3A1, MUC5AC, AKR1C3
